Paper: PMC12148957
Gene lists read by software from the paper's tables and supplementary files (Rummagene). Names were converted to human gene symbols, whatever the organism studied; row order is not kept.

Column: CTM2-15-e70350.nxml-TABLE_1-Factors
Genes (16): ANXA2 BMI1 CDKN2A CHEK2 GDF11 HDAC3 IGFBP7 JAG1 NAP1L2 SATB2 SCD5 SIRT1 SMARCB1 TP53 USP10 YBX1
